Source: Rummagene, which extracts columns of genes from supplementary tables. Genes are given as human symbols even where the study used another organism, and not in the table's order.

Genes (12): AKAP9, ANK2, CACNA1C, CAV3, KCNE2, KCNH2, KCNJ2, KCNJ5, KCNQ1, SCN4B, SCN5A, SNTA1
Column: v1.xml-Table_1-Syndrome

Genes (12): AKAP9, ANK2, CAV3, KCNE1, KCNE2, KCNH2, KCNJ2, KCNJ5, KCNQ1, SCN4B, SCN5A, SNTA1
Column: v1.xml-Table_1-Gene

Paper: PMC4917007
